Paper: PMC9253949
Gene lists read by software from the paper's tables and supplementary files (Rummagene). Names were converted to human gene symbols, whatever the organism studied; row order is not kept.

Column: tp-11-06-891.nxml--Protein
Caption: the healthy group and at least 4 samples in the pneumonia group were included (**Table 2**)  Differentially expressed proteins of serum sEVs between children with pneumonia and healthy childrenHIST2H3AHIST1H4AIGLV6-57SERPINA1HIST1H2BLPROS1C1RC4AC3SERPINC1C7F2CFHITGB3ITIH4VTNIGHG3IGHG1SAA4CLUIGHV5-51HPC4BPBMMRN1HPXIGLV3-10IGLV3-25ORM1IGHG2IGHV4-61IGHV3-49ORM2C4BPAGSNIGKV1-27F11PF4FGGAHSGFLNAIGHV1-2IGHV3-74IGHV3-15IGLV10-54IGLC7IGKV4-1LCN1P1COL6A3IGLV1-47KRT6BIGKV3D-20IGKV1D-16IGHMIGLC3IGKV2-24FN1KRTAP4-8B2MHBA1S100A8A2MCD5LMYO1HIGJSLC9A3R2IGKV1-17ECM1IGLL5MBL2TNCIGKV1-16GGT2CATSRGNIGLV3-21FGALYZIGKV3D-11PPBPCOL6A1HIST1H1CVWFTNXBFCN2PANK4ANXA2PRDX2COL1A2IGLV4-60COL1A1IGHA1LRP1HBBTFIGHV1-46IGLV3-27MYH9PIGRFBLN1FCN3FGBIGKCIGHV3-73P0DOX2HPRCD9CFL1C1SACTBLPAIGLV1-40IGHV3-72PF4V1FABP4LGALS3BPPFN1IGLV3-19IGHV4-28ALDOAIGHV3-43S100A9IGKV3-20IGKV6D-21PPIAIGHV3-9ITIH1IGHV3-7P0DOX7AMBPIGLV4-69FABP5IGKV A18IGLV3-1ERICH6BIGHV6-1VCANGNB1HSPB1IGKV3D-15CSTAIGLV9-49TYMPSSC5DHEG1HRGFCGBPIGLV2-18FMN2COL6A2PRG4IGHV3-13IGLV7-46GLIPR2MASP2AZGP1THBS4IGLV1-51MASP1COL4A2MSNUBA52S100A7CALM3CALML5IGLV5-45DCDGAPDHCOL4A1IGLV8-61CFPHMGB1EP400XP32DSC1COL2A1DSG1HAPLN1CASP14ACANDSP
Genes (124): AMBP MASP1 HRG PFN1 LOC102724197 SERPINC1 PPIA DSC1 MYH9 C7 S100A7 HEG1 CALML5 F2 MBL2 VCAN C1R ANXA2 C4BPA S100A9 GAPDH CD9 FGG DSP COL6A2 COL1A2 FGB FABP4 S100A8 A2M COL2A1 SERPINA1 FCGBP LPA FCN3 TF CASP14 VTN B2M GSN UBA52 MMRN1 CALM3 LRP1 SSC5D H4C1 COL4A2 ITIH1 TNC EP400 MYO1H HPR ITGB3 C4BPB H2BC13 PRDX2 HPX PF4V1 PROS1 SRGN ORM1 FN1 HAPLN1 COL6A3 PIGR LGALS3BP GLIPR2 C4A HBA1 HBB LYZ CD5L CLU CFP CAT ACTB ACAN KRTAP4-8 HP PPBP ORM2 PANK4 COL6A1 FMN2 DCD CFL1 ITIH4 ECM1 FGA CSTA MASP2 PF4 C1S COL1A1 H3C15 THBS4 NHERF2 CFH ERICH6B VWF FBLN1 TNXB FLNA MSN TYMP GNB1 PRG4 KPLCE FABP5 HSPB1 DSG1 JCHAIN AHSG HMGB1 IGLL5 COL4A1 H1-2 ALDOA F11 FCN2 SAA4 AZGP1 C3 KRT6B
